Gene lists read by software from the paper's tables and supplementary files (Rummagene). Names were converted to human gene symbols, whatever the organism studied; row order is not kept.

Genes (9): AURKB, CCNB2, CDC20, CDC45, GINS2, KIF20A, MCM2, MCM4, TPX2
Column: ott-13-6735.nxml--Gene_Names
Caption: gene. The PPI network of the top nine genes is presented in Figure 2F. **Table 3**  Nine Hub Genes in the PPI Network Constructed by STRINGCDC20CDC45GINS2MCM2MCM4CCNB2AURKBKIF20ATPX2

Paper: PMC7354913
